Paper: PMC6375258
Source: Rummagene, which extracts columns of genes from supplementary tables. Genes are given as human symbols even where the study used another organism, and not in the table's order.

Column: peerj-07-6402-s004.xlsx-HNSC_log2FC_-1_3-Ensembl_ID
Caption: cases, obtained from HT-Seq files, were subjected to edgeR analysis for differential gene expression (**Table S2**)  Results of edgeR analysisThe table shows results of edgeR analysis performed to investigate differential gene expression using HTSeq files from CASP8-WT and CASP8-MT HNSC & UCEC cases. Differential expression and statistical significance of 60,483 transcripts are shown. Genes passing the cutoffs used (FDR < 0.001, and log2FC > 1.3 or < − 1.3) are also shown in separate sheets  Click here for additional data file
Genes (794): AADAC, ABCA13, ABO, ABRA, ACADL, ACHE, ACKR3, ADAMTS19, ADAMTSL3, ADCY10, ADCY2, ADCY8, ADD2, ADGRA1, ADGRB1, ADGRG7, ADGRL3, ADRA2B, ADRA2C, AFF2, AFP, AGT, AICDA, ALDH1A1, ALDH8A1, ALK, ALKAL1, ALKAL2, ALOX15, ALX4, AMOT, AMPD1, ANKRD7, ANO5, AP3B2, APCDD1L, APOA4, ARFGEF3, ARHGAP36, ARHGEF26, ARK2C, ARMC3, ARNT2, ART1, AS3MT, ASB11, ASB15, ASIC2, ATP1A2, ATP2A1, ATP2B2, ATP4A, ATRNL1, B3GALT1, B4GALNT4, BCHE, BEST3, BEX1, BEX2, BMP3, BMP5, BPIFA2, BRSK2, BTBD16, C10orf62, C11orf86, C19orf81, C1QL2, C1QL4, C1QTNF3, C1QTNF9B, C1orf167, C2orf72, C4orf54, C7, CA8, CABCOCO1, CACNA1I, CACNA2D1, CACNB4, CACNG4, CACNG8, CAND2, CAPN6, CAPN9, CASQ1, CAVIN4, CBLN1, CBS, CCDC185, CCDC187, CCDC27, CCDC33, CCDC60, CCDC85A, CCKAR, CCSER1, CD8B2, CDC20B, CDH22, CDK5R2, CDO1, CECR2, CEL, CEP126, CFAP100, CFAP221, CFAP276, CFAP300, CFAP46, CFAP65, CFAP74, CFAP90, CFTR, CGB3, CHAD, CHAT, CHDH, CHGA, CHGB, CHP2, CHRM5, CHRNB2, CHST8, CHST9, CIART, CIMIP1, CKMT2, CLDN10, CLDN18, CLDN20, CLGN, CLSTN2, CLU, CLUL1, CMYA5, CNKSR2, CNNM1, CNR1, COCH, COL10A1, COL4A3, COL9A1, COLEC11, COLGALT2, CP, CPA1, CPLX2, CPNE4, CPSF4L, CREG2, CRHR1, CRHR2, CRTAC1, CSDC2, CSN3, CST2, CST4, CTNNA3, CTRB1, CTTNBP2, CXXC4, CYP1B1, CYP26A1, CYP26C1, CYP2A7, CYP2W1, DAB1, DACT2, DBX1, DCC, DCD, DCDC2, DDC, DDIT4L, DDN, DEFA5, DEFA6, DEPTOR, DEUP1, DHRS7C, DIPK1C, DIRAS1, DIRAS2, DLGAP1, DLX6, DMRT1, DMRT3, DNAH11, DNAI1, DNAI2, DNAJB13, DPEP1, DPP10, DPP6, DPYSL5, DRD1, DRGX, DTNA, DUSP26, DYDC2, DYNC1I1, ECRG4, EEF1A2, EFNA2, EGF, ELFN1, ELN, EMID1, EMILIN3, ENO3, ENPP5, ENTPD8, EPCAM, EPHA10, EPHA6, EPHA7, EPHA8, EPHB1, EPYC, ERBB4, ERICH3, ERVW-1, ESRRG, EXTL1, EYA1, EYA2, EYA4, F11, FABP7, FAM153A, FAM184B, FAM216B, FAM240C, FAM43B, FAM90A1, FBP2, FBXO40, FETUB, FEZF1, FGF13, FGF19, FGF20, FGF21, FGF3, FGF9, FGFBP2, FHL1, FIBCD1, FN3K, FNDC5, FOLR1, FOXD3, FOXH1, FOXI2, FOXO6, FRAS1, FREM2, FRMD1, FRRS1L, FSTL4, FXYD6, GABBR2, GABRA2, GABRA5, GABRB3, GABRG3, GAL3ST2, GALNT9, GALNTL6, GATA5, GCGR, GFRA3, GHRH, GHSR, GLB1L2, GLI2, GLS2, GLYATL2, GNAZ, GP2, GPC3, GPC5, GPD1, GPR27, GPRC5D, GPT, GREB1L, GRIA1, GRIK2, GRIK3, GRIN2A, GRK7, GRM1, GRM5, GRM7, GSTA3, GSTM2, GSTM5, GYG2, H3Y1, HAND1, HCAR1, HCN1, HCN4, HGFAC, HHIP, HIF3A, HLF, HMX1, HMX2, HS3ST2, HS3ST6, HSPB2, HSPB6, HTN3, HTR3E, HYDIN, IGFBPL1, IGSF10, IGSF11, IGSF9B, IL17REL, IL31, INA, INSYN1, IRS4, IRX6, ISL1, ISLR2, ISM2, ITGBL1, ITLN1, JAKMIP2, JAKMIP3, JPH3, KASH5, KCNA7, KCNC1, KCNE3, KCNG1, KCNG3, KCNH1, KCNH2, KCNH8, KCNJ11, KCNJ12, KCNJ16, KCNK15, KCNK3, KCNMB2, KCNQ2, KCNS1, KCNT1, KCTD8, KERA, KHDRBS3, KIAA1549, KIF1A, KIF25, KISS1R, KLF15, KLHL38, KLK15, KRT19, KRT20, KRT28, KRT38, KRT40, KRT76, KRTAP5-9, KSR2, KY, L1TD1, LCN1, LCN12, LCN15, LDB3, LDOC1, LGALS4, LGI3, LGR5, LGR6, LGSN, LHFPL1, LIM2, LMO3, LMX1A, LOXL4, LPA, LPO, LRIT2, LRRC2, LRRC30, LRRC38, LRRC4, LRRC4C, LRRC55, LRRIQ1, LRRN1, LRRTM4, LRTM1, M1AP, MAEL, MAFA, MAP10, MAP7D2, MAPT, MB, MEI4, METTL24, MGAM2, MGAT3, MLF1, MORN5, MPP4, MPPED1, MPPED2, MPV17L, MRAP2, MS4A12, MS4A8, MSLN, MSMB, MTNR1A, MUC5AC, MUC6, MUSK, MYEF2, MYH11, MYH6, MYH7B, MYL4, MYLK2, MYLK3, MYO18B, MYO3A, MYO5C, MYOM1, MYOZ1, MYOZ3, NALCN, NBEA, NCAM1, NEB, NELL1, NEUROD2, NEUROG2, NEXMIF, NGB, NKAIN2, NKAIN4, NKX2-3, NKX6-3, NOG, NOL4, NOS1, NOTUM, NPIPB6, NPPC, NPR3, NPTX1, NPTXR, NRCAM, NRSN1, NRXN1, NRXN2, NRXN3, NTF3, NTRK2, NTS, NUDT10, NUPR2, NXPE2, OCA2, ODAD3, OGN, OLFM4, OPCML, OPRK1, OR13A1, OR56A3, OR7A5, OSR1, OTOR, OTX2, P3H2, PABPN1L, PACRG, PADI2, PAH, PAK5, PANX2, PAPPA2, PAQR9, PAX1, PAX2, PAX7, PCARE, PCBP3, PCDH11X, PCDH19, PCDH8, PCDHA10, PCDHA11, PCDHA6, PCDHAC1, PCK1, PCOLCE2, PCSK2, PCYT1B, PDE4C, PDE9A, PDK4, PDLIM3, PDZD4, PEBP4, PEG3, PELI2, PENK, PGPEP1L, PHACTR3, PHF24, PHKG1, PHYHD1, PIANP, PIWIL1, PKD1L2, PKIA, PLAAT1, PLAAT5, PLCB4, PLN, PLPPR1, PLPPR3, PNCK, PNLDC1, PNMA6A, PNMA6E, PNMA8A, PODXL2, POMC, POU4F1, PPARG, PPDPFL, PPFIA1, PPFIA4, PPM1H, PPP1R1A, PPP1R1B, PPP1R9A, PRAMEF12, PRB2, PRB3, PRELP, PRG4, PRH1, PRH2, PRKAA2, PRKN, PRND, PRR15, PRR18, PRR36, PRR4, PRRG3, PRSS35, PRSS56, PRUNE2, PSG5, PTCHD1, PTGER1, PTH2R, PTPN20, PTPRQ, PTPRT, PVALB, PYGM, RAB6B, RANBP17, RANBP3L, RAPSN, RASSF9, RBFOX1, RBFOX3, RBM11, RBM24, REEP1, RERG, RGL3, RGS22, RGS8, RIMKLA, RIMS4, RIPPLY2, RIPPLY3, ROBO2, ROPN1B, RPS6KA6, RPS6KL1, RSPH1, RSPH14, RSPO2, RSPO4, RTBDN, RTP1, RYR1, SALL1, SALL2, SAMD12, SAXO5, SBK1, SCG2, SCGB1D2, SCGB2A1, SCGB2A2, SCN4A, SCN4B, SCN5A, SCUBE3, SEC14L4, SEMA6D, SERPINI1, SEZ6, SEZ6L, SGCZ, SGSM1, SHANK2, SHH, SHISA3, SHISA7, SHISA9, SIX2, SIX3, SLC10A4, SLC18A3, SLC22A11, SLC22A31, SLC26A5, SLC29A4, SLC2A4, SLC35D3, SLC38A4, SLC5A4, SLC5A7, SLC5A8, SLC60A1, SLC6A17, SLC6A19, SLC6A3, SLC6A4, SLC7A10, SLC8A2, SLC8A3, SLC9A2, SLC9A4, SLCO4C1, SLITRK4, SMC1B, SMCO1, SMCP, SMIM22, SMR3A, SMR3B, SMTNL2, SNAP91, SNTN, SNX31, SORCS3, SOX14, SOX2, SOX21, SOX5, SP9, SPOCK1, SPOCK3, SPTB, SPX, SRL, SRPK3, SST, SSTR5, ST6GAL2, ST8SIA5, STAC2, STK32A, STK32B, STK33, STMND1, STOX1, STXBP5L, SULT4A1, SV2B, SVOPL, SYCP2, SYN2, SYNGR4, SYNPO2, SYPL2, SYT13, SYT14, SYT2, SYT3, SYT5, SYT9, TAC3, TAFA4, TAFA5, TAS1R1, TBATA, TBX20, TBX4, TBX5, TCAP, TCF15, TDRD12, TDRD15, TECRL, TEX26, TEX55, TF, TFF3, THSD7B, TKTL1, TLCD3B, TMEM108, TMEM132B, TMEM178A, TMEM178B, TMEM179, TMEM212, TMEM235, TMEM52, TMEM59L, TMOD1, TNNC2, TNNI3, TNNI3K, TRH, TRIM17, TRIM48, TRIM49C, TRIM55, TRIM67, TRIM72, TRPM3, TRPM5, TRPM8, TSPAN8, TSPEAR, TSPYL5, TTLL2, TTN, TTPA, TXLNB, UCHL1, UCN3, UGT1A7, UGT2A1, ULBP1, UMODL1, UNC13A, UNC45B, UPK1B, UROC1, USH1C, VAX2, VIL1, VIT, VSIG2, VWA2, VWA5B2, VWC2, VWDE, WFIKKN2, WIF1, WNK2, WNT16, WSCD2, XKR4, XKR5, XKR7, XPNPEP2, YBX2, ZBTB16, ZDHHC11B, ZFR2, ZIC3, ZNF334, ZNF474, ZNF536, ZNF541, ZNF648, ZYG11A

Column: peerj-07-6402-s004.xlsx-UCEC_log2FC_-1_3-Ensembl_ID
Genes (426): A1CF, ABCC2, ABO, ACTL6B, ACTL8, ADAM33, ADAMTS16, ADAMTSL2, ADCYAP1, ADH7, ADIPOQ, ADRA1D, ADRA2B, ADTRP, AGTR1, AHSG, ALOX15, AMELX, ANGPTL7, ANO2, ANXA13, APOA1, APOB, ASCL4, ATP13A5, ATP6V1B1, ATP8A2, AZU1, BEST3, BMP4, BMPER, BNC1, BNIPL, BPIFB1, BRINP1, BRINP3, BTBD17, C2CD4C, C2orf72, C4BPA, C6orf15, CA4, CACNA1E, CACNA1S, CADM3, CALML3, CARTPT, CASQ2, CASR, CATSPERT, CCDC89, CCKBR, CCN5, CCR3, CDH12, CDH17, CDH19, CDKN2A, CDO1, CERS3, CFAP65, CFHR1, CFHR5, CGA, CHGB, CHRNA3, CHST13, CIDEC, CITED1, CLDN18, CLDN6, CLRN3, CLSTN2, CLVS1, CNMD, CNTN6, CNTNAP4, COL9A1, COX4I2, CPA3, CPB1, CPN2, CR2, CRABP1, CRB2, CRH, CRHBP, CRHR2, CRLF1, CRNN, CRTAC1, CRYBA2, CRYGC, CSMD1, CSN3, CST1, CST2, CST4, CST5, CTCFL, CXCR2, CYP2A6, CYTL1, DAPL1, DEFA5, DEFA6, DEFB124, DGKB, DKK4, DLGAP3, DLX3, DPEP1, DPEP3, DRD2, DSG1, DSG4, DTNA, DUOX2, EDDM13, ELAVL3, ELOVL2, ENDOU, ERAS, ERVMER34-1, EVX1, EYA4, EZHIP, FABP4, FAM133A, FAM9C, FAT3, FEV, FGF17, FGF19, FGF4, FGF8, FOXN1, FOXR2, FRMPD1, FRZB, FTHL17, FXYD1, FXYD7, GABRG2, GAGE2A, GAL3ST3, GALNT8, GAP43, GDF3, GDNF, GDPD2, GFAP, GLYATL1B, GOLGA7B, GPC5, GPM6A, GPR156, GPR26, GPR50, GPR83, GRIK1, GRIN2A, GRM4, GSG1L, GTSF1, H1-3, H1-4, H1-5, H2BC10, H2BC18, H4C3, H4C4, H4C5, HBE1, HEPACAM2, HEPHL1, HIF3A, HPCAL4, HS6ST3, HTR3B, IGF2, IGFBPL1, IGFN1, IGLON5, IL36RN, ILDR2, IMPG2, INSM1, IQSEC3, IRAG2, ITLN2, IVL, KCNA5, KCNB2, KCNJ15, KLHL1, KLK4, KNG1, KRT14, KRT27, KRT28, KRT31, KRT33B, KRT36, KRT38, KRT39, KRT71, KRT74, KRT77, KRT84, KRT85, KRTAP1-5, KRTAP11-1, KRTAP3-3, KRTAP4-4, KRTAP5-10, KRTAP8-1, KRTAP9-3, KRTDAP, L1TD1, LCE3D, LCN6, LINGO2, LIX1, LKAAEAR1, LMO1, LMX1A, LMX1B, LPO, LRCH2, LRFN2, LRRN3, LY6G6C, LY6H, LY6L, MAEL, MAFA, MAG, MAGEA10, MAGEA4, MAGEL2, MALRD1, MAMDC2, MARCHF11, MASP1, MEI4, MFAP4, MGAM, MS4A15, MT4, MUC21, MUC3A, MUCL1, MYH6, MYH7B, MYO16, MYOD1, MYT1, NECAB1, NEFH, NEFL, NEURL1, NKD1, NLRP4, NPFFR1, NPFFR2, NPR1, NPY, NPY1R, NPY5R, NRG3, NSG2, NTF3, NTRK3, ODAM, OR56A3, OTOG, OTOR, P2RX2, P2RX3, PAGE2B, PAGE5, PAH, PAX1, PAX3, PAX7, PCK1, PCSK1, PDE11A, PDYN, PDZD4, PDZRN4, PENK, PGA5, PHOX2A, PKNOX2, PLA2G4D, PLAAT1, PLG, PMEL, PMP2, PNMA3, PNOC, PON1, POU2AF2, POU2F3, PPP2R2B, PRB4, PROK2, PROX1, PRR9, PSAPL1, PSG9, PSORS1C2, PTPN5, PTPRT, PTX3, REG3A, REG3G, RFX6, RGS13, RGS21, RGS8, RHOXF1, ROPN1, ROPN1B, ROS1, RPRM, RPTN, RRAD, RYR1, S1PR5, SBSN, SCARA5, SCG5, SCN2B, SCN3B, SCN4B, SERPINB13, SERPIND1, SFTPB, SGCG, SLC13A2, SLC1A7, SLC2A2, SLC30A3, SLC38A11, SLC38A4, SLC39A2, SLC5A8, SLC6A15, SLC6A19, SLC7A10, SLC8A3, SMYD1, SNAP25, SOX11, SPINK1, SPINK6, SPINK7, SPINK9, SPRR1A, SPRR2A, SPRR2D, SPRR2E, SPRR2F, SPRR2G, SPRR4, ST18, ST8SIA3, SV2B, SYN2, SYNDIG1L, SYT4, TAC3, TAGLN3, TCEAL5, TCHH, TCHHL1, TDRD10, TDRD12, TEX26, TEX55, TG, TM4SF20, TMEFF2, TMEM59L, TMPRSS11B, TMPRSS11E, TMPRSS15, TMPRSS6, TNMD, TNNT2, TNNT3, TP53TG3D, TPH1, TSHR, TSPYL5, TTYH1, TULP1, TXLNB, UCMA, UCN3, UNC5D, UPK1A, UPK2, VCX3A, VIT, VSIG8, VSTM2A, VSTM5, VTN, WNT16, WNT4, WNT6, WT1, XAGE2, XAGE5, ZDHHC19, ZDHHC22, ZMAT4, ZNF229, ZNF311, ZNF334, ZNF648, ZNF98

Column: peerj-07-6402-s010.xlsx-HNSC-Unnamed_4; peerj-07-6402-s010.xlsx-UCEC-Unnamed_4
Caption: the fold change values and statistical significance of different chemokines known to attract neutrophils (**Table S8**)  edgeR analysis results for neutrophil-active chemokinesThe table shows results of edgeR analysis reported in Table S2 for nine neutrophil-active chemokines. Fold change and statistical significance of the CASP8-MT versus CASP8-WT comparison in both HNSC and UCEC are shown  Click here for additional data file
Genes (9): CXCL1, CXCL12, CXCL2, CXCL3, CXCL5, CXCL6, CXCL8, FNDC3A, IL33

Column: peerj-07-6402-s010.xlsx-UCEC-Unnamed_0
Genes (9): CXCL1, CXCL12, CXCL2, CXCL3, CXCL5, CXCL6, CXCL8, IL33, PPBP

Column: peerj-07-6402-s009.xlsx-Shared_Immune_Signature_genes-Unnamed_2
Caption: CASP8-MT HNSCs, indicating that similar immune response genes were upregulated in the two carcinomas (**Table S7**)  Shared Immune Signature GenesThe table lists genes that contribute to core enrichment of gene sets Allograft rejection, Interferon alpha response, and Interferon gamma response in both HNSC and UCSC in the GSEA  Click here for additional data file
Genes (35): B2M, BATF2, CASP1, CCRL2, CD74, CNP, CSF1, CXCL10, CXCL11, EPSTI1, GBP2, GBP4, HLA-C, IFI27, IFI30, IFI35, IL15, IRF1, ISG15, ISG20, LAP3, OASL, PSMB8, PSMB9, PSME1, PSME2, RIPK2, TAP1, TRAFD1, TRIM21, TRIM26, TRIM5, UBA7, UBE2L6, WARS1

Column: peerj-07-6402-s009.xlsx-Shared_Immune_Signature_genes-Unnamed_4
Genes (70): APOL6, BATF2, CASP1, CCL5, CD274, CD38, CD40, CD69, CD74, CD86, CDKN1A, CIITA, CXCL10, CXCL11, CXCL9, EPSTI1, FAS, FCGR1A, GBP4, GCH1, GZMA, HLA-A, HLA-B, HLA-DMA, HLA-DQA1, HLA-DRB1, ICAM1, IDO1, IFI30, IFI35, IL10RA, IL15, IL15RA, IL18BP, IL2RB, IRF1, IRF4, IRF8, ISG20, ISOC1, ITGB7, JAK2, KLRK1, LAP3, LCP2, LYSMD2, MT2A, MVP, NLRC5, OASL, PNP, PSMB10, PSMB8, PSMB9, PSME2, RIPK2, SAMHD1, SECTM1, SLAMF7, STAT1, TAP1, TRAFD1, TRIM21, TRIM25, UBE2L6, UPP1, VAMP5, WARS1, XAF1, ZBP1

Column: peerj-07-6402-s007.xlsx-Genes_up_in_Caspase-8_KO_skin-Unnamed_3
Caption: and inflammatory genes including several cytokines. Using the human orthologs of these up-regulated genes (**Table S5**)  List of mouse genes and their human orthologs used for GSEAThe table shows the list of mouse genes up regulated in Caspase-8 epidermal knockout mouse skin, and their human orthologs, which was used for GSEA (CASP8-KOSET). Homology information was obtained from http://www.informatics.jax.org/  Click here for additional data file
Genes (77): ACKR1, ACOD1, ADAM8, AKR1B10, APOL2, BCL3, CAPN2, CCL24, CCL3, CCL4, CD14, CHI3L1, CLEC4D, CLEC7A, CSF3R, CXCL10, CXCL3, CXCR2, CYP7B1, DDR2, DUSP6, EPGN, FCGR2B, FPR3, GBP6, GML, HAS3, HBEGF, IFI16, IFIT1, IFIT3, IFITM1, IFITM2, IFITM3, IGF2BP1, IL19, IL20RA, IL33, IL6, ISG15, ITGA6, KRT14, KRT16, KRT6A, LCN2, MBOAT1, MMP13, MMP3, MRC1, MX1, OAS2, OLR1, OSMR, PHF11, PRSS12, PTGS2, RALGPS1, RNASE1, RPTN, RTP4, S100A8, S100A9, SAA1, SERPINB1, SERPINB6, SERPINE1, SOCS3, SPP1, SPRR1B, STOM, THBD, THBS2, TNFRSF18, TRMT1, TSLP, WFDC12, ZBP1

Column: peerj-07-6402-s006.xlsx-ALLOGRAFT_REJECTION-PROBE
Caption: enriched in the CASP8-MT HNSCs, in sync with the GO results (Figs. 2B–2F and **Table S4**)  Top differentially expressed genes from GSEAThe tables list the gene sets and the top 10 or 12 genes in the GSEA Hallmark categories that were significantly enriched in CASP8-MT or CASP8-WT HNSCs  Click here for additional data file
Genes (12): CCND2, CD3D, CD8A, CD8B, CXCL9, FASLG, GZMA, GZMB, IFNG, IL12RB1, PRF1, WARS1

Column: peerj-07-6402-s006.xlsx-COMPLEMENT-PROBE
Genes (12): C1QA, C1QC, CASP1, CASP5, FCER1G, GZMA, GZMB, GZMK, IRF1, IRF7, LAP3, PSMB9

Column: peerj-07-6402-s006.xlsx-INFLAMMATORY_RESPONSE-PROBE
Genes (12): CSF3, CXCL10, CXCL11, CXCL9, CXCR6, EREG, IFITM1, IL12B, IL18RAP, IRF1, IRF7, TLR3

Column: peerj-07-6402-s006.xlsx-IFN-ALPHA-PROBE
Genes (12): BATF2, CASP1, CD74, CXCL10, CXCL11, EPSTI1, GBP4, IFITM1, PSMB9, TRIM21, UBA7, WARS1

Column: peerj-07-6402-s006.xlsx-IFN-GAMMA-PROBE
Genes (12): BATF2, CASP1, CD274, CXCL10, CXCL11, CXCL9, FCGR1A, GZMA, IDO1, SECTM1, WARS1, ZBP1

Column: peerj-07-6402-s006.xlsx-EMT-PROBE
Genes (10): APLP1, COMP, ELN, MATN2, PCOLCE2, SCG2, SGCD, SGCG, SPOCK1, TFPI2

Column: peerj-07-6402-s006.xlsx-KRAS_SIGNALING-PROBE
Genes (10): AMBN, ATP4A, CAPN9, CKM, GP2, HNF1A, IRS4, NGB, SLC6A3, TLX1

Column: peerj-07-6402-s006.xlsx-MYOGENESIS-PROBE
Genes (10): ACTA1, ATP2A1, CASQ1, MYH11, MYH2, MYL7, MYOZ1, PYGM, TCAP, TNNC2

Column: peerj-07-6402-s008.xlsx-Cox_analysis-_Results-Unnamed_1
Caption: and GZMB, reduced the hazard ratio significantly in CASP8-WT cases, at p < 0.05 (**Table S6**)  Results of Cox proportional-hazards regression analysisThe table shows the results of survival analysis performed using the Cox test to investigate the influence of expression levels of top genes from gene sets that were enriched in either CASP8-WT or CASP8-MT as well as to investigate the effect of immune cell infiltration. The covariates with p-value < 0.05 and with significant Cox model (p < 0.05 for likelihood test, Wald test, and logrank test) are highlighted in red. The covariates with p-values < 0.05 but where Cox model was not significant are highlighted in blue. The cells with results of genes that regulate necroptosis are colored blue while the cells with results of genes related to immune cell infiltration are colored green. *ATP4A is not considered to have a significant effect since 95% confidence interval for hazard ratio includes 1  Click here for additional data file
Genes (75): ACTA1, AMBN, APLP1, ATP2A1, BATF2, C1QA, C1QC, CAPN9, CASP1, CASP5, CASP8, CASQ1, CCND2, CD274, CD3D, CD74, CD8A, CD8B, CKM, COMP, CSF3, CXCL10, CXCL11, CXCL9, CXCR6, ELN, EPSTI1, EREG, FADD, FASLG, FCER1G, FCGR1A, GBP4, GP2, GZMA, GZMB, GZMK, HNF1A, IDO1, IFITM1, IL12B, IL12RB1, IL18RAP, IRF1, IRF7, IRS4, LAP3, MATN2, MLKL, MYH11, MYH2, MYL7, MYOZ1, NGB, PCOLCE2, PRF1, PSMB9, PYGM, RIPK1, RIPK3, SCG2, SECTM1, SGCD, SGCG, SLC6A3, SPOCK1, TCAP, TFPI2, TLR3, TLX1, TNNC2, TRIM21, UBA7, WARS1, ZBP1
